Paper: PMC6113506
Source: Rummagene, which extracts columns of genes from supplementary tables. Genes are given as human symbols even where the study used another organism, and not in the table's order.

Column: CAS-109-2391-s006.docx-0-Gene
Caption: The primers used in the study for real‐time PCR assay are listed in Table **S1**  Click here for additional data file
Genes (5): EGFR, IL6, TWIST1, TNF, MMP2
